Paper: PMC9390594
Source: Rummagene, which extracts columns of genes from supplementary tables. Genes are given as human symbols even where the study used another organism, and not in the table's order.

Column: main.nxml--ID
Caption: the ischemia group. The processed signal values in these 10 genes are presented in **Table 3**  Genes targeted by the ischemia group in the “inflammatory response” and “cytokine” categoriesBMP2CCL2CCL4CXCL10IL12BIL1BIL6LOC100008716LOC100348776TNF
Genes (8): BMP2 CCL2 CCL4 CXCL10 IL12B IL1B IL6 TNF
